Paper: PMC10191840 (part 1 of 2)
Gene lists read by software from the paper's tables and supplementary files (Rummagene). Names were converted to human gene symbols, whatever the organism studied; row order is not kept.

Column: 41417_2022_576_MOESM11_ESM.xlsx-Sheet1-RNA-seq
Caption: package allowed us to identify genes affected by treatment. We found 551 downregulated and **2**  Supplemental Table 2
Genes (806): JUN, TRIB1, PUS7, RAB3GAP1, AGFG1, TMUB2, GFUS, FUCA1, CTSG, TMA7, EFHD2, ARHGAP9, PPP1R14B, MPHOSPH6, TAMALIN, LIN37, PEX16, TGFB1, CORO1B, MYB, HS6ST1, ZNF22, IFFO1, ZNF789, MRPL19, GINS4, NEK6, PIGY, HMGCS1, LZTR1, METTL26, KCTD20, MARCKSL1, PTGFRN, TMEM41A, MRAS, HDDC3, ERAL1, NMNAT1, TDRD3, PIK3R3, KCTD15, GEMIN5, CD3D, SLC33A2, MCAM, SAMD9, MYO1B, COA1, LARS2, GMFB, ZNF165, COQ5, PTPN13, GATAD1, PALD1, SLC66A1, GOT2, DNAJC12, SLC19A1, MRPL11, NIBAN1, GPKOW, CD300A, MED10, TYROBP, SLC35B4, KCNK5, VTI1B, CC2D1B, DIMT1, PRMT5, SLC25A20, ADORA3, UCKL1, AHNAK, MT1F, CCND2, MPZ, SGSM3, H3C6, THOP1, KRAS, AP2A1, MFAP4, SENP7, LRP3, CCDC97, SAMD9L, NEU1, DMAC1, LY6E, ZSCAN25, MGAT5, CCDC6, PLAU, GRAMD1B, GORASP1, NUCKS1, H3C1, PREP, ATPAF1, EPDR1, ACTR10, RPL41, PRSS21, OGFRL1, ASB13, TTC32, DUSP7, SMIM13, BCL2, ANKLE2, ZNF778, URGCP, POLD4, RBM38, CLIP2, IFRD2, TTL, SPRED2, H1-6, RNASEH2C, HMG20A, PDIA5, SLC2A4RG, EMC1, EVA1B, DPCD, MRPS26, H4C1, HTT, QTMAN, SAMHD1, CCND1, RSRP1, DCAKD, PPFIBP1, HPDL, CPSF4, SYT11, NDUFC2, MARCHF2, RGS10, LENG8, PPIF, ERMP1, TEX2, ZBED8, MRPL40, ID2, PES1, ATP5MF, LIG4, RAB31, SLC25A39, STAR, FUT7, PTPMT1, MST1, KYAT1, RANGAP1, SLC35F2, DZIP3, TRIM22, TMEM79, BCAT2, IRF7, NSMF, BID, ZNF684, CFAP97, OSBPL11, STX8, PLK1, CIAO3, CHAC2, PBK, MAP3K20, DPY30, AGAP3, TCN2, SQLE, STING1, SEC24D, BOLA3, NME4, BCS1L, MRPL42, USE1, CCDC34, DUSP2, UBE2C, RHOT1, ARL1, IFT56, DHX30, MRFAP1L1, H4C13, TMEM80, PSMD3, PYCARD, MRFAP1, DNAJB5, PRCC, FCGR2A, ATG4A, JADE2, ABCB7, FKBP4, JTB, PLD3, CLN3, SPACA9, FEM1B, CFD, ZFAND2A, VAMP1, RAB33B, PLXND1, LTC4S, CCDC14, TMEM143, MT1X, SMIM14, REX1BD, FERMT1, SERPINB1, POLR3F, SLC4A2, UQCC3, SLC38A5, RPS6KA4, FYN, PRPF19, VASP, ZNF395, S1PR3, ALG5, METAP2, KIAA0513, LTK, MRPL39, ASPNAT, STK39, NKAP, SYP, PCID2, DCTN1, RAC3, SPPL2A, CNTROB, PTPN3, QPRT, LIPA, PIGV, JAG1, TRMT10A, DYNLL2, B4GALT2, KDM1A, SLC39A14, TFPT, TNFRSF12A, POC1B, MRPS2, LTA4H, IFIT2, ZNF407, ZFTA, DUS1L, GSTP1, FAAP24, UBA7, LYL1, IGFBP7, LSM6, DEFA4, C12orf57, LGALS3BP, HMGA2, SSBP4, CNOT12, HSCB, COMMD7, NQO1, MATK, COG2, SPNS2, NDC1, SEMA4C, ABRACL, CXCL8, ETV4, WSB2, HDHD5, BTN2A2, SNAPIN, TFAP4, DEFB1, STK25, TP53I11, F11R, UBA5, NIN, SLC29A2, SNAPC2, IFIT5, PTRHD1, FSCN1, ARAP1, CYC1, KPTN, GPT2, PRMT7, NINJ1, RIGI, PTMA, TNFRSF10D, DEMA1, NPC2, NLE1, ACSF3, TMEM120A, ZGPAT, RIOK2, PPP3CB, ZSWIM8, VPS41, PYCR1, SERPINB8, REEP5, HSD17B4, ERCC1, CNPY4, MRPL9, C2CD5, AUP1, QDPR, DPH5, PHF11, PHF1, SRPRB, PARP14, PEX3, SLC7A5, CARD6, CIB3, JUP, CBX6, VKORC1, SAAL1, DNPH1, GABARAPL1, TINF2, PLD6, NCF4, AMN1, KBTBD4, H2AJ, SNX17, LMF2, THOC6, TRUB1, F2RL3, PNPLA8, TIPARP, PLXNB2, HTRA2, GIPC1, TUBE1, MRGPRF, PIP4K2C, MKRN2, COQ3, ALG14, CYTH2, MT2A, GGH, PRKAR1B, EMSY, CMSS1, FCER1G, CD81, ITPRIP, WDR54, MVB12A, DDX31, MTFP1, NCLN, MPI, PWWP2B, SRI, STAT2, PLSCR1, GPATCH4, LETMD1, TMEM116, CYB561A3, HMOX1, NIBAN2, RDH11, AIF1, YBX3, LRP5, CHPF, RINT1, HDC, TRAF3, SLCO4A1, MEST, FAIM, UPF3B, RRP9, RSRC1, CD38, CIZ1, CAPN2, UNCX, ADAMTS15, TP53, TCHP, NFXL1, CETN2, EEF1AKMT2, AAAS, SURF2, DBN1, FASTK, MOSPD3, SIRT6, FTSJ1, FGFBP3, ELANE, COPRS, ANKRD30BL, EPM2A, FAM219A, SP1, ANKRD46, TMEM177, API5, ALKBH7, COA3, MAGED1, CDK5, SLC2A3, ROPN1L, RP9, DEPDC5, GCA, SDSL, BBC3, MLC1, DUSP12, TMEM87A, ELOB, THOC7, MAP3K4, RABAC1, HFE, IFI27L1, HDDC2, SLX9, NIT1, MAP4K4, CHMP6, TBC1D2B, FADS2, ZC3HAV1L, TNFRSF1B, GADD45GIP1, DDX60L, PXMP2, LDLR, R3HCC1, KCTD3, SEC11C, LYZ, SOCS1, CNIH4, DYRK4, GINS3, IL4R, CPOX, ZNF335, PTPRN2, ITGB2, NSMCE4A, SOX18, COMMD2, DEF8, MMP9, MRTO4, NDUFA1, RWDD1, TRNAU1AP, NACC1, NUTF2, CHD4, BIRC5, CCL3, MKKS, RIOX1, TBPL1, TNFRSF10B, NCS1, EI24, MEN1, TSEN15, OARD1, FDXR, ARRDC4, ABRAXAS2, BOLA1, NAA38, VPS54, FBXL13, KLC4, DDIT3, PPP1R16A, TERT, TTLL1, TUBA1A, CTNNB1, TREX1, SVBP, CHCHD1, LPIN1, GAL, RTN4R, PRMT6, GTPBP3, CDK5RAP1, DENND11, HDAC8, YPEL5, LACC1, STAC3, IPO8, MDH1, TUBA8, CASP4, DGKQ, NUP93, MGAT4B, MRPL58, PM20D2, GIMAP2, FARS2, ASCC3, B4GALT7, CTSH, MNAT1, AQP3, IRF9, OAF, SLC35A1, SIRAL2, MTLN, REXO2, SPHK2, HOMER1, TMUB1, KAZALD1, CTSL, EXOSC4, CCL5, RRP7A, HOXD13, PRRG2, TXNRD2, C4orf33, SLC35A3, BCAT1, IGF2BP3, TOMM5, AMFR, RNF187, JOSD2, MXI1, CRBN, JMJD8, SUCLG1, PRKAG1, AARS2, GOLM1, MFSD11, TTC5, TMEM109, OSER1, SLC27A2, IFI6, LSM10, JAML, PON2, AP1G2, DYRK2, DGAT2, SUMO3, SLC35B1, TNFAIP3, FOXK1, ISG15, ACSS2, RHOU, UBE2O, ARFRP1, CDKN2D, ZDHHC18, FCGRT, XTBD1, IKBKE, KATNB1, COTL1, SPSB2, CA2, ZFAT, CILP2, CHAT, LMBR1L, CSK, SYTL1, GEMIN6, MYC, OLIG1, ZRANB3, PLIN2, ZNF496, HDAC6, SSRP1, UBTF, SLC29A1, HAUS4, SLC7A1, STX4, MAN2B2, HADHA, NME1, DDX1, HTRA3, ANKRD40, MT1G, BRI3BP, MICOS13, SLC66A2, SLC41A3, CIAO2A, CRLS1, NCR3LG1, BLMH, CDCA7, EFTUD2, SEMA7A, DYNLL1, TST, LETM1, CLSTN1, H1-1, BCKDK, WARS1, IFIH1, PHB1, SLFN12, ANXA5, NOTCH1, TRPV2, DYSF, CLMB, SLC7A2, PIGU, UFC1, TSPAN31, ARL14EP, MARVELD1, PSMC3IP, C21orf58, ZBTB3, CXXC5, CALM1, NDUFAB1, GPD1L, GANC, H4C5, PINK1, DALRD3, KCNH2, C1GALT1C1, DNMT3B, SLC30A1, EIF2B3, TASL, PIH1D2, GABPB1, INAFM1, CENPM, TRAP1, GPR84, NFAM1, NDUFS4, OFD1, NUDT7, EMC10, ADGRE2, TACO1, ETNK1, DDIT4, SMIM3, SCAMP1, FRY, STX5, RAD50, ABCD1, SFR1, TEX261, SP110, PRF1, GALNT11, NOP16, TAF12, MFSD2A, CYP51A1, POLD2, VAMP5, THAP9, SELENOF, METTL4, NBAS, IFITM2, MAN2C1, CYB561D2, IFIT3, GPR108, GBA1, ALDH18A1, LYSMD1, WDR11, BKGD, CSKMT, SEPTIN9, KIF11, MRPL23, LONP2, FAM78A, DDX59, TMED1, PRNP, SHFL, GSPT1, POFUT1, LDLRAP1, HERC5, NUP205, TMEM214, IFIT1, VPS4A, ARL2, INO80C, UGCG, MACROD1, ZC3H8, ASF1A, TESC, GEMIN7, LAPTM4B, INSIG1, TDRD7, CPNE2, TMEM198, OGG1, TUBA4A, NDUFA9, ZNF143, LMO2, MRPL54, PKP4, ASGR2, PACSIN3, KDELR2, ZC3HAV1, VPS72, PARD6A, ABCA1, MRPS23, MACROH2A1, ACYP2, DDX5, OAS1, ACBD6, SDR39U1, SLC39A7, PGM1, S100A9, PHYKPL, COMMD1, C11orf71, CCDC142, STX18, ALDOC, DIPK1B, ALDH1B1, CSTPP1, ITGB3BP, DNAJC10, PTGES2, PARVB

Column: 41417_2022_576_MOESM14_ESM.xlsx-Supplementary_H3K27ac-H3K27ac
Caption: for each histone PTM, identifying depleted and enriched regions. In particular, DiffBind analysis identified 33**5**  Supplemental Table 5
Genes (1550): ASPNAT, KRT18, MTMR4, SERPINF1, SUCLG1, FAM227B, CORO2B, EML6, ZNF600, YIF1A, WRAP73, NTAN1, COX17, C19orf44, SPNS1, C17orf58, VRK3, SLC46A3, IFIT5, GLIS2, SLC9A8, NUDT7, ENDOU, CCNC, AP5Z1, LAMB4, ZNF329, EDEM2, MIIP, ZNF763, RNASE7, USF1, ATP2A1, KAT6A, PHC3, CPA6, DERL3, HP, MICU1, GAL, HERC5, RRAGC, MON1B, PRORP, FILIP1L, DVL3, ATF3, CTH, N4BP3, PMF1, GREB1, NLGN3, SEC11C, CLU, ANKRD26, DONSON, CDKN1A, NPHP3, RTKN2, LHX6, ERVFRD-1, IL2RB, INPP5A, ZNF226, SACK1G, PLPP1, ARL6, POLR1G, COX7C, SUMF1, LEMD2, ARHGAP31, ZNF585B, ETAA1, CEP135, TM6SF1, IQSEC1, NEK7, TNFRSF19, SLURP1, FCAR, TRIM4, MT3, TTYH3, RIOK3, SEL1L, CWC27, IFFO2, OAS3, TMEM120A, CYB561A3, RASGRP4, ANKRD24, IGFBP4, HAS3, RTN4RL2, ADAMTS14, MAMLD1, GIPC1, MARCO, CFD, ZNF783, CCNDBP1, ZNF641, GPATCH3, MED13, SSBP4, CCDC117, DCAF15, C2CD3, SYNE3, STX1A, CLDN6, RETSAT, ARLN, EFR3B, ENG, CUL4B, ZNF79, ACOT11, UBE2D4, CGREF1, RAB38, SEMA7A, PPP3CB, RPL3L, FOXL2NB, RNF168, APOF, TIFA, LRRFIP2, ACBD5, WNT11, ZNF750, VWA1, KRT80, TERF2, SERPINB12, LIMA1, SLC9B1, SRSF4, BRI3, MCF2L2, SDCBP, SIX2, DNAJC5B, CCDC154, IL10RA, VAMP2, ARAP1, PLXNB3, CASP3, PES1, CYTH1, COL9A2, PIGZ, WSB2, AKT2, BPNT1, SPP1, REM2, ZNG1A, TFF3, UFL1, SNX24, PTGER1, RS1, LMF2, MEAF6, VPS45, ZYG11B, CYB561D1, RUNX3, APOL2, ST6GAL1, KRT81, FRY, ASPHD1, FAM91A1, JUP, EBF1, CCDC22, TMEM52, TIRAP, C5orf15, ZNF620, SNRNP48, TRNAU1AP, EPB41L1, EXOSC9, JUN, GNG10, SLC29A2, ZNF528, STX12, NR1I2, C20orf204, PDE6A, PARP11, EHBP1, ALG14, ZNF709, ALDH1B1, CDHR1, SPHK1, TXLNB, DAPK3, BECN1, AAGAB, CHMP6, ARSA, RHBDF2, TMEM106C, SLC35E4, DENND1A, GINM1, SLC39A4, CARMIL2, FMR1, ZNF683, CDKN3, RASGRF1, NIBAN1, ABCF3, PTPN23, LHX4, RXRA, PITPNA, RRM1, ZNF670, ZKSCAN8, CORO6, C19orf47, ALDOA, ABHD3, GPR132, PSMB6, CREB3L1, GATAD1, ARRDC3, MPI, ITPRIPL2, JAML, ENC1, CBX6, MICU3, MARCKSL1, TERF1, SMAD4, ASCC2, CDX1, ARRDC4, UBR2, ILRUN, EXOG, NANOS1, OTUB2, BBS5, MTSS1, COMMD4, ATPAF1, MRPS10, ENTPD1, COQ8B, CLDN12, ZNF451, STX16, SLC36A1, AGMAT, UBE4B, COX14, SHQ1, TRPV2, ALCAM, CHUK, GAREM2, NPBWR2, ITGA6, CERS3, CD300A, PTDSS2, CCDC14, PHF8, EFNA3, ANXA5, CEP57L1, PARP4, OFD1, SHKBP1, CELSR1, GP1BB, LMNTD2, KANSL3, MYOF, DDX23, ASXL1, KRR1, ASB2, CPLANE2, CCL24, HDC, MSX1, NEK3, TAMM41, ADAMTS6, AGTRAP, TUBGCP5, ATP6V1F, CHST4, HTRA3, FAN1, NEDD4, CYB5R4, SGO2, SOAT1, ARHGAP9, CEP55, TBC1D23, ALDOC, ZBTB16, GPR141, DIPK1B, MYLK2, CCDC61, GFI1B, TGFB1I1, P3H3, EPOP, FCHO2, CEP104, EPS8L3, ESS2, CLCC1, ARAF, SPPL2A, NKPD1, BAIAP2, ARCN1, TSPAN17, ALS2CL, BBS7, DCLRE1C, RUBCN, ACSF3, HERC6, SENP2, CLPB, ANK1, EID2, KCNG4, GPR55, ATP6V1C1, APH1A, BANP, LCMT1, IFT70A, ZBTB7C, ITPRIP, C3orf62, KCNH2, OXR1, WDR54, AK5, DNAJB12, EVX2, GATA1, BLZF1, OPLAH, CCND1, KIF3B, XTBD1, ZFYVE16, GDPD1, PYDC1, NHLH2, HECA, FNDC11, APOBEC3D, LAMTOR3, CDK5, FGR, ZFYVE1, SERPINB1, ARID5B, SPTB, HIKESHI, RAB3C, DIABLO, SLC25A23, CREBRF, SAMHD1, CTSL, MKNK1, KCNJ12, KLHL24, NRN1, AVP, CSK, EXOC7, RAPGEF4, CYP51A1, HCST, MEST, R3HDM4, LACTB, CCL25, CYP46A1, CPT2, HSBP1L1, RHOV, TAF13, KCNMB3, ZNF784, CCDC13, CNN2, RAI1, RMDN2, PDZD7, ACAT2, ECSIT, LENG9, CLCN6, MOV10, RRM2B, EPHB6, RPA1, SCGB3A1, FADS2, RNF11, XYLB, TCF7L2, TAB3, ZKSCAN3, DOCK6, SLC16A13, CTTN, SLC1A1, DBR1, PKM, TREX1, DHRS4L2, HHAT, CDX2, MARVELD1, TFEB, ABCC4, RSBN1, PIGH, ATP10D, IL13, MAP3K9, POM121L2, ZNF823, MAP7, RPSA2, TAMALIN, BIN1, CTIF, SMIM29, NUP133, KIF26B, ZNF32, IFIT3, TNN, RBM34, DRD4, AMOTL1, ATP1A4, RNF187, SMAP1, ZNF491, CENPI, ZAR1L, ARHGAP33, SEL1L3, TMEM177, MVB12A, MICAL2, ACOX2, SLC41A3, ZBTB41, ZNF322, IRF9, PTPN12, MAGED1, BTBD8, ALLC, GDAP1, PIAS3, RBMX2, CXXC1, CCNG2, KLHDC3, ZNF878, MATCAP1, GRHL3, DSC2, SYNJ2, ZNF366, ACYP1, CDC14B, RSPH1, SNF8, BATF2, CHST2, PIR, SLC30A1, PET100, SHB, SMIM19, KCNC4, STARD9, L3MBTL2, DLG2, FDXR, PIP4K2C, CACNB4, CIZ1, PLEKHM3, TESK2, LCP2, RSU1, FRMD6, C4orf36, GABARAPL1, ELMOD2, FAM124A, PLA2G2C, SP2, CASP4, ERV3-1, THAP4, SH3BP5, ZNRF3, PARP14, KATNA1, RAB5A, PRSS21, MTRF1, KDM1B, TMEM207, HGF, KRT79, HBP1, GLIPR1L2, CHGB, CDIP1, LACC1, ZNF20, ZNF441, TLE5, SERINC5, ADARB1, DGKD, SDC4, C17orf75, ST6GALNAC2, EFR3A, CHURC1, VENTX, SOX18, SEPTIN5, BORCS8, FAM114A2, S1PR3, CLDN23, PAQR4, LKAAEAR1, PI4KA, SKA1, ZNF845, CLEC2B, REX1BD, LPGAT1, RANGRF, CFAP206, TRIM56, POLQ, STK25, CDKN1C, TOMM22, TFAP2C, AKR7A2, ATOH8, PPP4R4, KRTAP5-9, RAB2B, EXTL1, MFN1, VPS11, ARG2, TASL, ZNF485, CACNA2D4, RPAP1, TIGAR, PADI4, EPS15, LCE3A, ABCB10, ATP6V0A1, MTMR14, ACTR3C, IFT81, ZNF816, FBXO30, TAX1BP3, ARHGAP18, BTN3A1, C11orf42, MED8, IRX5, UBC, ZNF843, ZNF136, PTPN3, FAM110D, TUBG2, PRELID2, PTK6, TDRKH, ZNF200, CC2D1B, DHX8, VAX2, KIAA0930, POLR2M, CERS1, GALNT9, FUCA1, SLCO4C1, RAPGEFL1, PRR5, UPK3A, ZNF619, ATP6V1B2, FERMT1, PODXL, ITGB2, GNS, ABTB3, LTK, BCAR1, ANO8, SH3PXD2B, SVIP, AKAP19, ICMT, SRGAP1, RNASEL, BPGM, PLEKHO1, NTAQ1, PLA2G15, AGAP3, KLHL12, MCIDAS, BFSP1, ALG13, RIT1, GLIPR1, CASZ1, CFAP299, ZNF844, PITX1, SELENOK, EEIG2, CDC42EP4, SLC35B4, BHLHE23, NRAP, ASB6, MRPL1, STK38, ARV1, HES7, HELB, CDCP2, HOXB9, TANC1, COPB1, KIF1B, PLEKHN1, SHMT2, UCK1, HMOX1, LSP1, SEPHS1, SLC9A3, LPP, OR1G1, EEF1AKMT2, ARAP3, KIAA0513, URM1, USP2, MOSMO, IL17B, KCNIP1, EAPP, KAZALD1, STAMBP, NUBP2, HABP4, BIK, ZNF836, ARFRP1, ZCCHC10, MYO5A, PTX3, NPL, SKAP2, SCFD1, ATPAF2, ACTL9, LARGE1, HEATR9, PCED1B, SSR2, DRC7, TRIM71, SPIRE2, GANC, FABP6, SCUBE1, TFE3, SAP130, SAMD9L, MSI2, TEP1, FBXL22, WDR31, YPEL1, FAAP24, ZNF468, STYX, BORCS7, ZNF345, C1orf21, REEP2, ANKRD53, ETFBKMT, SYNPO, GPR157, RPP25, GJB2, RAP1GAP2, GCLC, WWC3, PROZ, ABO, HK1, TXK, LIME1, VWCE, ZNF665, ST14, PARP2, BCL7A, PTK7, SLC16A2, MRPS31, CMKLR1, CACFD1, FLVCR2, DYSF, CBX8, RNF213, NLRC4, SEC14L1, ZNF500, KLHDC10, PAQR7, TECPR1, TERT, CD274, OSER1, LRRC28, DPP3, FADS3, KLLN, RNFT1, DTHD1, TDRD7, SIGLEC1, ZUP1, FKBP7, NFKBIB, ID2, BSN, MSRA, LHX1, BTN3A3, TOM1, CDC26, PALS1, CBFA2T2, APPBP2, IGFLR1, GRAMD2A, DLL4, SLC66A2, ING3, DCTN2, TWF1, SLC61A1, FGF5, BTN2A2, PRDM10, MRPL28, SPRYD3, DERL2, PLEKHG4, MRPL23, TP53INP2, MYH10, GPR35, NEU3, ODAD4, TNNI2, LMAN1L, NCALD, TMEM64, ODAD2, KLHL27, ADAMTS15, NIPAL2, KRT15, TPRKB, CRYGC, FGFBP3, ZNF180, CANT1, DYNLT2B, KAT2B, KCTD12, TP53, POM121C, KIF27, FAM20C, TMPRSS11D, SHOX2, ATP6V1E1, SRC, BDH1, SMG8, ACTR1A, CCDC63, RBP4, CHRM4, SANBR, SLC2A4, AGA, DOK7, NSD1, UBE2I, MTF2, GPR65, KLF15, ZNF684, ANKS6, KREMEN1, CCDC33, CAMK2A, AMIGO1, HRH1, RUFY1, RAB6B, PKD2L2, DLL1, PRDM1, SEMA4B, TIGD2, HPSE2, CYB561, USP18, RNF111, TMEM62, NTRK1, CD244, CPSF4L, ACOXL, AHR, FPGT, RUFY4, SNPH, SEMA4D, TTPAL, PGGT1B, EFCAB14, MDGA1, CDK7, SGMS1, ASTL, KCNK5, MANEA, NBEAL1, FECH, STK39, ZNF260, ASGR2, CIAO3, FAM76A, ARFGEF1, PRPF31, CXXC5, BRIP1, NLK, SPDEF, ATP6V1H, KREMEN2, LZTR1, FGF9, CATSPERG, TSGA10, NAT1, LRRC32, DENND4A, ZNF480, SDR9C7, NUDT17, SYNRG, ZNF467, EXOSC3, GPRC5C, POLB, CDADC1, HSPA4L, CCDC97, PRDM7, SRPK1, ZNF221, AJUBA, ACOT13, SLC18A1, BCAS3, TRAF3IP3, ADGRE2, FAM110B, LRRC49, MAP3K6, MMS22L, SIGIRR, NPC1, SDC1, CAMK1D, PRKACA, BATF3, AP2M1, WNT5B, HAL, ZMAT3, MRTFB, C1QTNF2, KRT86, GOLM1, PRMT6, ALDH3A2, SH2D4A, PFKM, FBXO48, SLC4A11, INKA2, RAD51B, PDE8A, SSTR2, ALOX5AP, TIPE3, HERC3, HCK, MED27, GPI, TP53INP1, SMIM14, MINDY4, MANBAL, MGLL, PLS1, ISCA2, TNIP1, TEX30, NDRG2, ADD2, S100A16, PARP6, ELOVL3, LYSMD3, CCDC163, CHPF, SUV39H1, ZBED8, STK32C, BPI, ENKUR, FAM110A, F2R, CA6, DPH1, PECAM1, SIGLEC7, SLC16A14, TCF24, ATP8B3, MT1G, TBC1D19, TNFRSF9, SCAMP2, EIF3F, CEBPG, UPK3B, IL33R, TBCEL, XKR7, IPCEF1, RDH13, NSMCE3, FASLG, NOS3, SPATC1L, CMIP, IFIT2, VAMP3, APBB2, GMEB2, SLC25A20, VPS8, TMEM255B, PHACTR4, OSBPL11, CALML4, GPR150, NKX2-3, S100A8, TBC1D7, ZNF396, ASH2L, RIMOC1, YIPF1, ZNF703, R3HCC1, TIGD3, RGCC, RNF13, CIART, MACROD1, STIL, CD163L1, CNP, PHF20L1, ZNF362, ZNF37A, FZD6, CD3D, CLOCK, AP1G2, ETS1, SEC23A, PHF11, OSGIN1, ZRSR2, BARX1, KMO, CRISPLD2, AP4E1, TOR2A, ARHGAP25, STRA6, MT1X, LTBP2, HMCES, CCDC134, TSPYL2, IL18RAP, PHC1, EHD4, ERCC1, PRAF2, GLE1, WDR19, RAB27B, PRPSAP1, KIFAP3, SYP, GUCY2D, INTS6L, TLR5, PHLDB1, SBF2, MAST3, AMIGO3, H1-5, EFHC2, PROK2, TSC22D1, RHOB, GGACT, HFE, FKBP10, DDX41, KYAT1, HYI, TMEM17, TRMT13, SYT12, BBS4, ZNF875, MBOAT2, FCGR2A, THTPA, BAK1, FAM151B, KYNU, TXNRD3, ZNF318, ZNF575, PLXNB2, FGF6, KIF16B, CCP110, DTNB, TBR1, ZNF74, GAS7, ZNF548, MAP3K10, SPINK8, TGM2, KNDC1, MEGF6, TIPARP, CXCR3, RRAGA, PLA2G6, AGPAT3, MRAS, CLEC5A, LEKR1, KDM2A, RTL5, WWP2, UPF3B, GNPDA2, ADNP2, TRIM37, NFXL1, GATB, PRR35, CRYGN, ECSCR, DDX59, FAM177A1, CCDC183, TEX261, TRABD2A, BCL10, SOCS1, HELZ2, SEMA5B, IL1RN, PLBD2, CCDC40, COA3, ALDH5A1, SRXN1, AARSD1, LYPD6B, ENDOD1, PTCH1, CNIH3, ADAM8, CHFR, BCL11B, MGAM, TRIM22, TMEM219, STRBP, ZNF569, MTMR12, PLEKHG5, CITED1, CNEP1R1, CCNO, TMEM204, HDAC6, PCDH7, RERE, WIPF2, ZP3, FKTN, SAT2, ZNF611, RIOX2, ZFPM1, MS4A14, TBC1D13, COG6, BCAT2, CCDC167, TMEM231, CFAP73, VASH2, SEMA3G, ACP6, ERG28, TCEA3, WNT6, SYTL2, DMAC1, IBA57, SHH, TAS2R40, AGK, HUNK, ISG15, RAB1A, ZNF490, TCHH, VSIG10L, DISP2, ZAP70, MS4A7, TAF5, RBL2, POC1A, ZBTB18, DNAJC28, ARK2C, PC, RNASEH2B, DPP8, TMEM106A, NMRK1, COPG1, POU2F1, GIMAP1, ANKFY1, AZU1, TRIM34, IFIT1, UBE2J2, WWOX, NRARP, CD82, GBP3, MAGED2, DCAF1, CCDC34, VPS25, NLE1, IL10, HDAC11, C1orf122, RRAGB, MLYCD, RNF207, EXOC6, KIF4A, ANXA7, USP53, PGM3, SELENOS, NOL4L, PCGF5, BOLA1, TSR3, EFCC1, MYBL1, CTSG, ZNF682, PAPSS1, CCND2, H2AJ, FCN1, PDGFRB, LYPLA2, ELN, ZNF821, EVPL, WHAMM, SMG6, GAL3ST2, PIERCE1, BLM, TMEM72, FGFRL1, ANG, WDR45, FUOM, ADGRE1, COMMD6, TAOK2, ARIH1, PPM1D, DEFB1, COMMD9, ZNF334, ARRDC5, ANGPTL2, SHISAL2A, ADORA2A, MPPE1, SP9, ITGB8, GGH, GMPPA, FBXL8, NUAK1, PGBDF, SPATA13, CCDC149, FAM184A, SERTAD1, AP5B1, HDAC3, SLC35E1, IRAK1BP1, SYNGR1, DEDD, PRRG1, ATP7A, RB1, SEMA4F, NPLOC4, SPECC1, DDB2, ZNF18, MRGPRG, PLEKHH2, AFG1L, ITGAX, TREM1, SVBP, XPA, PSMD4, C18orf21, SPR, GNE, PTGER2, ROPN1L, MLC1, C3orf22, AP3B2, NECTIN1, PLD4, DHFR2, PARD6B, ABHD8, FANCC, UMODL1, RFTN1, ATXN7L2, VASP, SCAMP5, SMAD6, AMZ1, PARD6G, EIF4E3, ZNF346, TIMM29, SACS, LRP10, HDLBP, ADCY9, SNAP23, MPV17L2, TOR3A, HES2, FOXC1, HLCS, USP38, RCAN1, NFATC4, HEATR5B, H2AC11, ZNF585A, SCGB1A1, LFNG, PCOLCE2, PTGS1, CAMP, FMNL2, ZNF624, BANF1, LGALS3BP, BBS12, QRICH1, HELQ, NEDD9, PEX19, TTLL1, TRNP1, OS9, ZNF484, FAF2, SGK3, TNFRSF1B, IFT38, MATK, PPP1R42, NR3C1, PTPN21, TET1, ELAVL3, CBX4, PLCL2, CFAP97D1, ALPK1, FXYD5, SLC2A4RG, TMEM41B, VPS33A, SQOR, LOXL4, FXR2, ATG4A, LYL1, NAV2, RGL4, WNT1, SLC39A11, EPS8L1, MFSD6, PDLIM2, GPX4, GSTP1, ATP13A2, APOO, XRN1, NRTN, DYNC1LI1, COL27A1, EML2, KCNG3, PHF6, SGO1, ADGRA2, RNF20, GZMH, PADI2, RMND5B, VPS13B, INTS4, NXT2, ABCD2, COX8C, STAU1, GET1, ZNF625, CCSER2, SH3RF2, RTN4R, SHISAL1, MMP15, SMAD7, FBXO6, SPTBN5, SEC24D, SPRY4, ZMYND11, INTS10, ATL1, SYNPO2L, KY, FABP5, DLG5, NEK6, IL6R, TUBGCP4, USP51, HIBCH, SWAP70, GPS2, ADAM22, PHLDA2, RUNX1, KLC2, TM2D1, IRGM, PI4K2A, CBLB, PSCA, TGM5, MAP6D1, SLC10A7, N4BP2L2, DNAJC18, NFIC, WFDC1, CLMB, PLSCR1, YPEL5, EID2B, FAM50B, KLRK1, CYB561D2, NPTN, FGFR1, IFIH1, RBM47, AIDA, PGGHG, YJU2B, SMAD3, LPIN1, CAMSAP2, SCRT2, ETV4, ZC3H8, PSMC4, KLHL10, LARGE2, FAM219A, ABCD4, NFIX, DVL2, ZNF615, KDF1, USP11, SLC6A9, PTGDR2, SLC19A1, RAB42, GPR17, CNTROB, RALGAPB, BRPF3, ZNF766, KCNH3, SLAMF8, LHX3, S100A9, HK3, C2CD2, PLXNC1, CAST, SLF2, DGAT2, RBM42, MMP2, AHCYL2, SERPINB8, PPARG, PGLYRP4, ACYP2, KLHL22, TP53BP1, CLEC9A, SLC7A4, SIRPG, PSMB4
